Gene lists read by software from the paper's tables and supplementary files (Rummagene). Names were converted to human gene symbols, whatever the organism studied; row order is not kept.

Genes (11): ATG10 ATG12 ATG13 ATG14 ATG16L1 ATG3 ATG5 ATG7 BECN1 ULK1 WIPI1
Column: rsob-8-180162.nxml--Unnamed_0
Caption: in these species. To date, core ATG genes have been identified in at least **1**  Number of core ATG genes in selected speciesATG1ATG2ATG3ATG4ATG5ATG6ATG7ATG8ATG9ATG10ATG11ATG12ATG13ATG14ATG16LATG18References

Paper: PMC6303781
